Gene lists read by software from the paper's tables and supplementary files (Rummagene). Names were converted to human gene symbols, whatever the organism studied; row order is not kept.

Genes (8): IL10 F2 SERPINE1 FLT1 VEGFA ACE MTHFR EPHX1
Column: pgpm-5-037.nxml--Gene_name
Caption: proteins, thrombophilia and hypofibrinolysis, oxidative stress and lipid metabolism, endothelial injury, and immunogenetics (see **Table 2**)  Candidate genes and predominant polymorphisms implicated in the pathogenesis of pre-eclampsiaAngiotensinogenACEFactor V LeidenMTHFRF2SERPINE1GPIIIAApolipoprotein EEPHXGSTEndothelial nitric oxide synthase 3VEGFR1VEGFTumour necrosis factor αIL10

Paper: PMC3513227
